Gene lists read by software from the paper's tables and supplementary files (Rummagene). Names were converted to human gene symbols, whatever the organism studied; row order is not kept.

Genes (152): GHRHR, FOLR1, HNF4A, POU2F1, CALM3, INHBA, CENPL, CDK6, CDK1, BLOC1S4, CDK14, GAD1, FYN, BCAR1, FOXA1, ELK1, ARF1, DCUN1D1, NDUFAF6, ESR1, FXYD2, GNAZ, MRPL2, H3-3A, DBF4, CRAT, CSF1, DCAF10, PDGFB, DNM3, CYP4A11, IFT57, HSF1, FDFT1, DRD2, DHRS3, DOLPP1, CLDN3, COPG2, HMX1, CAT, EFNB1, H3C4, FIP1L1, CD82, NR1H4, DEDD, IRF1, GATA1, EXOSC6, E2F1, ELANE, EXTL3, CRK, HSPA1B, CCNB1, GALT, B4GALT7, GNAO1, CA4, H2BC26, BMP7, CBLB, CYP24A1, ACSS2, DCUN1D4, ETV4, LEF1, HEXB, GSR, DUSP9, LMO2, HTR3E, CYP46A1, RAB13, DHFR, CDK5R1, GNAI3, FGF8, FGFR1, F2R, HPS1, CTNNB1, COL1A1, CCR4, EXT1, ESRRA, GMPR, GNG11, CCAR2, C1GALT1, ALDH7A1, EGF, CAV1, BGLAP, SEMA3A, GCLC, LAS1L, COL17A1, H2AC19, FOXO4, CBFA2T3, HMMR, CTNNA1, GABPB2, FOXF2, GNB2, CBX8, CENPA, COL6A3, GPD1, ZBTB41, CDKN1A, CPEB1, ATP6V0C, ATP6V1F, EAF2, ELK4, MRPL38, FGFR3, CPM, LDHA, CBFA2T2, LTAP1, DVL2, B3GALT6, NSG1, BCKDHB, C12orf43, ENTPD4, CA12, HELB, MSTO1, EIF5B, CASQ2, DNAJC6, EFNA3, CTNND2, H4C4, DLX5, CAPN1, PTPN18, ATP6V1H, GSK3B, CREB1, CENPH, TRIM45, CEP192, EREG, IL10, CD40, CYP2D6
Column: CPT-118-1463-s002.xlsx-Table_S3-Unnamed_22

Genes (147): HBEGF, CDX2, BLOC1S6, CCND1, CYP1B1, CES4A, INS, HSF1, ZFP64, PACSIN1, POU5F1, DCAF16, GAL3ST4, GNAL, CYP4A11, LMO1, LEF1, CD40LG, HNF4A, EGFR, CAV1, CENPL, CDKN1A, GABPB2, CYP27B1, DCUN1D2, IFNG, NFYA, RAC1, ESRRA, GSTP1, FXYD2, FLNA, HK1, CELSR2, GOT1, GAD2, GSS, FCGR2A, MRPL39, CSNK1D, B3GNT5, ENSA, FOXO4, ERG, ETS2, DVL1, ATP8B1, IL4I1, H4C2, IDI1, EFNA1, USP54, ETF1, DNM3, CSF2, CDC14A, PIP5K1A, FUS, BCAN, EFR3B, GNG4, ATP6V1H, RAB15, CYP2E1, COL6A6, MRPL24, CHRNA2, EGR3, HSF2, CRTC2, SMAD1, CUX1, CCDC148, GNA11, F8, UPB1, BMPR1B, IRF7, GPX4, DRD3, CASP3, GNB5, H4C6, LTAP1, DPAGT1, JUN, CBR1, GAS1, HSPA2, DBP, CDC73, ALDH9A1, CD27, EXOSC8, GNAQ, CDC37, COL19A1, DHRS3, ACY1, IRS1, ATF3, GOLGA2, BIRC2, GATA1, CLDN4, CENPF, GAPDH, FOXD1, CDKN1B, FLT3, F3, FOXC1, GATA2, DLG1, COPZ2, HPS4, FOXJ2, IL12RB1, CDIPT, CA7, NPHS2, FOXJ1, DCHS1, GNGT1, CDK5RAP2, CA3, ATP6V1B2, DENND2C, BGN, PYGO2, CD40, CCNA1, CSF2RA, CEBPA, DKC1, GTF3A, DLST, CTNNB1, EXTL1, CEP250, DSC1, EPOR, ITCH, MRPL20, CGN, E4F1
Column: CPT-118-1463-s002.xlsx-Table_S3-Unnamed_23

Genes (150): FGB, FGF2, LMO2, CDC14A, CETN2, FAU, NFYB, DVL1, NOD2, DCUN1D1, DUSP1, ESRRA, CASP9, CCND1, CTNNB1, CBL, FOXP1, H2AC6, DNA2, ATP6V1G1, EXTL3, B3GNT6, EBF2, CDK1, CDK2, H2AC19, GFI1, IL12RB2, LMAN1, CALM1, HSPB1, CLCN6, KCNH2, DHRS3, CASP3, SRC, HSP90AA1, LAT, ADH5, MYO1C, E4F1, JUN, FXYD2, HPGD, ATP6V0B, IGF1R, CDK5R1, CDKN1B, E2F1, E2F4, EFHD2, CEP72, ZNF687, ESR2, GNG5, GNA14, CYFIP1, ITGB3, HMGA1, COL8A1, GAPDH, HAND1, BIRC3, ERCC6L, CENPH, FBL, ATP8B2, EPHA10, PACSIN2, LEF1, DSC2, H4C12, CSF2RB, GBA1, CA4, GRAP2, PDE4DIP, DCTN1, CDKN1A, FASN, CBR3, KIF17, ELL, DLG2, CDKN2C, PYGO2, RFX5, CSNK1D, BMPR2, FXYD4, EGF, MRPL41, INS, COMT, CYP2E1, DRD4, CTNND1, FOXF2, CYBB, CYP2A6, IRF1, GTF2H1, GNAS, SPON1, C1GALT1, COL1A1, KAT5, F7, FOXA1, LTAP1, FOXJ2, GADD45G, ZNF490, CHRM1, BMP2, CRAT, CSF1, CLTA, CDH1, DHCR24, FYN, PIPOX, FOXO4, EPHX1, AOC3, RAB1B, CHUK, H2BC15, ETV7, GATA1, LTBP1, CEBPA, MRPL23, CLTB, ENTPD3, GSTA1, CHRNB2, GCKR, DGKD, HLA-DQA1, EFNB1, CRYAA, GPD2, ETS1, SIX4, DHRS4, CES3, CRTC2, RAB10, GABPB2
Column: CPT-118-1463-s002.xlsx-Table_S3-Unnamed_24

Genes (149): CSNK1A1, GNG11, EED, BRAF, CPS1, EFHD2, GRB10, DVL1, RAPH1, CTSG, DLG3, CEP78, DRD5, CACNG3, IVNS1ABP, PEAR1, RAB1B, GOLGA2, COL11A2, EBF2, CDS2, EPOR, ESR1, PPM1K, DYNLL2, DYNLL1, KCNK6, EGLN3, DCTN2, BCKDHB, CDC25C, CHRM3, FASN, CASP3, KLF5, FOXO1, GNAT1, CDK1, RAB11A, DHRS3, DLG2, DEK, CAT, CTNND2, GABPB2, NFYC, CTSH, IL2RA, GNA15, EGFR, AGPAT2, ENTPD8, GAPDHS, FOXO4, KATNAL1, EPHA4, HSPA1L, ELL2, CERS2, CLDN3, HMGA1, GALE, GNGT1, CYP2C9, LEF1, FZD4, RAB20, CYP27A1, H3C4, CBFA2T2, HPGD, KIF3A, CDK2, FCF1, IL1B, H3C7, FOXJ1, CDKN1C, LMOD1, FZD10, ETS2, GALNT12, CHPF2, F8, CHRNA3, HNRNPA0, FBXL18, CENPA, CYP1A1, HOXB9, GRIN2D, HSF1, CAV1, CEBPA, FIP1L1, H4C1, GNAO1, MRPL47, MIA3, CDKAL1, CYP2E1, B4GALT2, NOL9, CROT, DNMT3A, CLTC, HNF1A, DSC3, TFR2, PTK2, IL10, KDM4A, FOXC1, STAG2, GATA1, IL1A, CBLB, CHRNB2, HLA-DQA2, GFI1, CSGALNACT2, DBP, DLL4, FZD6, EPHA2, GNAI2, FCGR2A, DHRS9, DCUN1D2, GSTA2, RAC3, APP, CDC73, CNKSR2, CEBPB, GDPGP1, CENPN, DGKG, HYAL2, COL1A2, EPHX1, GPT, SRRT, RASGRP2, CTSZ, COLGALT1, MRPL24, FGF2, DNAJC6
Column: CPT-118-1463-s002.xlsx-Table_S3-Unnamed_25

Genes (153): GNAS, GNAI2, CTSL, IL2RB, CYP2D6, DYNLL1, CAV1, CENPT, VPS13B, GSTA4, IL1B, CXCL8, DHCR24, DLG4, HSPA2, EGLN3, FARSA, ILDR2, CDX2, GABPB2, CERS5, COL23A1, ESR1, CEBPB, HMGCR, GRK5, CSNK2B, LAMTOR5, CETN2, KIF3C, CBL, CSNK2A3, GDF9, MRPL52, DSG1, IRAK4, SAR1B, GSTA1, CDK2, SLC18A3, LDHA, IKBKE, ELK1, GDF10, DCUN1D4, GBA1, SERPINE1, CREBBP, RAB11B, RASGRP2, CUX1, MRPL27, CDKN2A, G6PD, EPS15L1, GCAT, RASAL2, CBFA2T3, CLCN3, GNG8, RHOA, ELP3, DGKH, EPHA7, PDSS1, LAP3, POU2F1, DUOX1, HNRNPD, CCND3, CHRNB2, RAB27A, HLA-DQB1, ETV4, GFPT2, EGF, NRP1, GALNT14, DPH1, CEBPA, FOXO1, EGFR, EPHA5, CLU, GLI1, ENAH, NTRK1, ILK, AGPAT3, FREM2, BDH1, FUS, H3C10, B4GALT3, SWT1, FBXL7, COLGALT2, EPHA2, GATA3, GCLM, BTRC, GPR161, SMOX, GNPTAB, CIB1, CYP3A4, H4C4, CHEK1, FTSJ3, EDEM3, DYRK3, CYP7B1, CHPT1, DNM3, HNF4A, HLA-DQA1, GRAP2, FLNA, GNAI3, E2F1, DVL1, DHFR, EGR1, FAM50A, F9, CREB1, FOXO4, NRCAM, COL13A1, LEF1, NCDN, EFHD2, GNAZ, FUCA1, JUN, CDKN1A, SARDH, DCTN1, DLG3, ESR2, GABPA, FOXA1, CERT1, CHRNA2, CYP11B1, CCND1, CAMK2A, GRB10, KLC1, ATF2, GPT2, INS, FOXJ1
Column: CPT-118-1463-s002.xlsx-Table_S3-Unnamed_26

Genes (149): SERPINE1, FN1, GSTP1, INS, LMNA, GABPA, CAD, CEBPA, DYNLL2, HIF1A, INTS1, MRPL53, CDON, GLRX, CDK1, DSG2, GNAI2, DCTN2, ESR1, SEC16B, CA12, FAM20C, H3C12, CAMK2B, SNAP23, CXADR, EGR1, LDHAL6B, DLGAP1, DCUN1D5, B4GALT4, FASLG, EN1, FBXL19, C1RL, CCNE1, CLEC1B, CHEK1, EPHA6, ITGA2B, IL6, SLC27A2, CDC37, CTTN, PLA2G2F, EPAS1, PLXNA1, MRPL28, PHACTR4, COL1A1, DVL2, ESRRA, RAB29, MYL4, PARP1, RHOB, GNAI3, FYN, DHPS, E4F1, H2AC18, GNB1, GNAQ, GATA1, HOXA9, GXYLT1, DVL1, LEF1, IL3, CYP2E1, GDF6, NOG, H3C10, DLD, PDSS2, HDC, SLC2A8, CYCS, CSF2, FBN1, IRS1, ATF4, GSTM2, PDSS1, CRTC2, CSNK1D, HMGCS1, FHIT, EFNA1, GNGT2, CYP2A6, CHPT1, NECAP2, CLCN6, HLA-DQA2, CORO1C, FBXO17, ELP4, DRD3, DLG4, EGR2, COL24A1, SYT11, TCF7, DNM3, IGF1R, DHRS3, GRM2, DYNC1H1, CLTA, CRCT1, EPHA8, RAB13, DGKZ, CHRM1, FBXW4, CELF3, GUCA1B, CD44, CSGALNACT2, GAPDH, GGT5, FOXF2, RGL1, FOXO4, HNRNPF, CREB1, IRF1, DHCR24, H4C4, CDKN2C, CTSV, PRKCZ, FTO, ETS2, DKK1, AGPAT4, GNGT1, GJA5, HLA-DRB1, EGF, GSTA1, CHRNA4, DTNBP1, CD28, HSPA5, GFI1, ERBB2, GLYAT
Column: CPT-118-1463-s002.xlsx-Table_S3-Unnamed_27

Genes (145): IRS1, SCAMP3, DVL1, DNAJC6, RAB17, FBXL20, TLR4, EGR3, CHUK, IL4R, GMPR, GRAP2, ITGA6, H4C12, DBR1, POU2F1, HLA-DQB1, ENPP1, H2AC6, FYN, FOXO3, PLXNA2, H4C1, CSK, FAR1, PDGFB, NADK, PDIA6, GNB2, EHMT1, CEBPB, DLGAP2, FCGR1A, HLCS, EPHA7, LDHC, ERBB4, RHOBTB2, TYMS, ESR2, FBXO44, CHID1, DHCR7, CORO2A, KALRN, GNAL, IGF1, CACNA1C, CENPA, GABPB2, PIP5K1A, CYP1A2, ERCC1, DMD, GNPDA2, GLYATL2, CHTOP, PDSS2, MARCO, CSNK1A1, DNM3, HNF1A, INS, RABGGTA, JUN, GATA6, GCNT1, CHEK1, IRF2, HSPA8, PTPN1, DVL3, GUCY2C, CDX2, ESR1, INTS4, GRM6, CRKL, MRPL33, RAB33B, CUX1, GATA1, GSTO1, CAMK2D, DSG3, NT5C2, CA13, DBF4, CCR4, B4GALT5, COMT, AGPAT5, CPNE6, DIABLO, SEC22C, CMAS, H2AC19, EGR2, COL10A1, DYNC1I2, HMGB1, CDA, NR1H4, HNRNPL, MRPL55, ELK4, GDF9, EEF2, CLTC, GHSR, GNL1, CYP4A11, GSN, SLC18A2, CLCN7, HMGA1, CD34, DHX34, FBN2, FZD7, CSNK1E, TRIP10, COL25A1, GNG8, ELP6, GNAS, FBXW5, FOXJ2, ESRRA, FGF9, EPHB1, GNB1, CYP27A1, CRTAP, CMPK2, E2F1, MAD2L2, IRF1, BAAT, FGF2, DOK1, DCTN3, CYP11B2, GNAO1, IL24
Column: CPT-118-1463-s002.xlsx-Table_S3-Unnamed_28

Genes (146): CYP2C9, PKM, AKR7A2, F5, GATAD2A, ERBB2, FBXW7, EGF, PPARG, CACNA1F, DNAJC24, CTTN, INTS1, HSPA1B, PIP5K1A, FOXA1, DYRK3, FCGR2A, ESR1, IKBKB, JUN, CPS1, MRPL57, GLYAT, CES5A, DCTN1, HLA-E, PNP, EGFR, ERCC2, EGR3, DVL2, HSPA9, EGR2, B4GALT6, ESRRA, PDE10A, CYP2E1, PDGFB, DAB2, EPHB3, CYP27B1, IRF7, GSTA1, RAB19, IRF2, DIABLO, GATA3, LIG1, FOXO4, CAMK2G, DSP, CXCR2, GNG12, HAGH, GPKOW, TRAF2, INTS6, PYGO2, H2AC18, EGLN3, HMGA1, GABPA, IL6R, CLCN6, HSD17B7, ENTPD3, IL1B, GRM7, SEC23A, COL4A1, CHEK1, MDM4, LHB, CA3, DRD4, CMPK1, ESR2, GPI, GATA2, CYP4A11, GATA1, DBP, JAK3, CUX1, GNGT1, COL11A2, BCKDHB, CTBP1, CD14, FBF1, GNB2, CTHRC1, GUCY2D, ETV4, ETS1, HLA-DQB2, CTNNB1, JAK2, INS, CHID1, GSE1, GNB1, GSDMA, CSNK2A1, GNA11, SHC1, DNM3, HNRNPU, DCHS2, DLGAP3, CREBBP, NT5E, DNMT3A, EFHD2, FCGR1A, POLR1C, CENPH, EEF2K, GNPDA2, COL11A1, PLXNA3, MRPL34, CYP1A1, FBXL3, GNAO1, ERCC4, CD40LG, CEBPA, RHOC, RAB35, DCTN4, HPSE, DSG2, RABGGTB, FGFR1, ESPL1, GPX4, HNF1A, HNF4A, FOXC1, DAD1, LAT, FBXW4, FURIN, ITGA9
Column: CPT-118-1463-s002.xlsx-Table_S3-Unnamed_29

Genes (144): CRTC2, DAB2, GATA1, INTS6, DVL1, FOXP1, DLGAP4, FGFR3, LAMTOR1, LFNG, CENPN, CUX1, CXCR2, GNG10, HTT, LEF1, EPN1, DSP, PDIA6, CREB1, PRDX6, ERCC3, GNPNAT1, CEBPB, HRAS, HCN1, HSP90AA1, CD247, CSNK2B, FOXF2, GATA6, CXCR5, IRF3, GADD45A, GABPB2, GNB2, MRPL36, FBXO15, FGF8, EGR1, HLA-DRB1, FCGR2A, HNF1A, CYP51A1, ETFA, IDH1, HSD17B7, CALM1, IL1B, DCTN2, MTHFD1L, IL7R, HNRNPUL1, PLXNA4, EDN1, H2AC19, CTNNA1, ESR1, KIT, IRF8, INSM1, ETV4, CASP3, FOXO1, DNMT1, CMPK2, COL11A2, EMD, COL4A3, INS, CYP2R1, MTOR, FYN, GNA15, GPD2, CEP43, EXO1, GYS2, E4F1, RNF115, CDK2, CA4, GP1BA, FUCA1, CHAT, ESRRA, FBXW5, GSTA1, MRPS18C, CYP27A1, SPTBN1, PACSIN3, GNAQ, MTHFR, EGFR, ITGAL, EGR4, GNG4, PYGB, ALDH1B1, GSK3B, RASAL2, CEBPA, RHOD, SHISA4, JUN, IDS, DCTN5, QSOX1, GSPT1, FBXL19, RAB39B, GFI1, H2BC9, FBXW9, DMTN, DEDD, RAC1, E2F1, GRM8, FAM20C, PCCB, RAB1B, CTSZ, CYP1B1, DNM3, C1GALT1, FAT3, FANCA, IRF1, ERBB2, FXYD2, HK1, COL24A1, DHX34, GSTM2, CNR2, GTF3A, CYP2D6, RAPH1, PDE3B, SERPINE1, PPARG, ETS2
Column: CPT-118-1463-s002.xlsx-Table_S3-Unnamed_30

Genes (140): PKM, HADH, H2BC15, IMMT, PTGS2, FBXO2, ERCC6, GNG4, FOXL1, IL22RA1, E2F6, LEF1, INTS7, FANCA, DNAH5, EGR1, MRPL48, PDGFB, ITGB1, IDH2, FTH1, FBXW9, CD274, RAC3, SPTBN5, IFT25, DDX51, COL2A1, HSPA8, POLR2D, PKIB, EPHX1, GPD2, EPOR, GATA3, DCTN3, LMOD1, RAB23, LAT, SCN1B, CREBBP, MLXIPL, GYS2, FGF2, CDKN1A, CSGALNACT2, MTHFR, JUN, GSTM2, CHSY1, INHBA, ALDH3A1, DPH1, HK2, GTF3A, IFNG, EDN1, CDA, CPNE6, HCN2, DNAJC24, GSTA1, DCTD, PDE7B, IRAK1, GATA1, ENTPD4, E2F1, DHCR24, EPS15, RFX5, ETV7, GSK3B, IDUA, COL4A4, HRH1, SLC27A3, EGR2, SP1, EGF, FKBP6, CENPT, COL12A1, GNAI2, RAB3B, ENGASE, ERBB4, DEPTOR, CALM3, NNT, FOXJ1, ESR2, CXCL8, GLDC, FGF20, INPP5D, TNFRSF8, FANCC, CPT1A, CYP26A1, GTF2A1, GNAS, LEP, RASGRP2, PCK1, FOXJ2, GMPR, IRF7, DOLK, FBXL3, RHOF, CDK2, DNAJC6, DAB2, PRDX6, FCGR1A, GPR161, HNF4A, GFI1, FOXO4, CYP1A1, DKK1, JMJD7-PLA2G4B, DBP, GATA2, DVL1, CYP26B1, SWT1, ESRRA, MRPS2, S100A8, HNF1A, FGF13, GSPT2, FCGR2A, CEBPD, DNM3, CTNNB1, CYP2E1, CRAT
Column: CPT-118-1463-s002.xlsx-Table_S3-Unnamed_31

Genes (141): CYP1A1, GPA33, GNAZ, ERBB2, ESR2, FGF8, E4F1, ERCC6L, IRAK3, CYP2E1, GLYAT, IRF8, SCN4B, FBXW4, EGF, HK1, HK3, NOS2, FYN, GATA1, CLU, CASP3, COL14A1, HECTD2, RAB1B, RAB40B, EGFR, GRIK1, DLL3, DNAH8, GUK1, FUCA1, GMNN, ESR1, CTNNB1, E2F5, PRKCG, PHKG2, GUCA1B, PRKAA1, GNAO1, DHFR, ITGB1, FREM2, CHD1L, RHOA, CRLS1, FBXO15, FLOT1, FANCE, DNM1, HSPB1, GSTM1, PRKAR2A, SYT11, COL5A1, PLS3, EPS15L1, GTF3A, COL4A2, GNB1, FADD, IDH3A, CYP19A1, IRS1, H2BC26, DAND5, ITGB4, GTF2A2, SPAG7, ESRRA, NECAP2, CLOCK, JUN, SREBF1, IDH2, HAGH, GLRX, PTK2, GATA6, INPP4A, FOXJ2, FBXO5, CD28, GTF2F1, PEX6, GNG4, CUX1, RAB26, H3C7, MRPL24, MRPS26, FBN1, GPX4, SEC16A, NCKAP1, DNAJB1, SDHB, TRAPPC1, DOLPP1, CYP2C9, GRM7, FOXO4, RHOQ, INS, DLG4, DVL1, SOX4, EBF2, UPB1, HCN3, DARS2, QSOX1, MRPL51, FCGR2A, LYL1, GRB2, GFI1, CSF1, PPM1G, H2AC19, IL24, ETV4, FOXF2, CDIPT, H3-3A, CYP27A1, DYNLL1, EFNA1, HIPK1, LEF1, IFT122, INHBB, CDKN1A, ALDH3A2, IL1A, CMPK1, LIN28A, ELK1, GATAD2A, PHGDH
Column: CPT-118-1463-s002.xlsx-Table_S3-Unnamed_32

Genes (144): BPNT2, GNB2, CD3D, COL5A2, EDN1, HOXA5, LIPT1, INPP4B, DNAJB6, ILK, CYP2A6, GTF2F2, CAV1, DYNC1H1, IL1B, RAB27A, GABPA, COL15A1, HLF, GMPR, RHOB, ELF2, GRIK1, H2AC6, SCN5A, EPOR, SGIP1, MFN2, DNM2, EEF2, EGLN3, IRS2, JAKMIP2, FCGR2A, DLL4, FCGR1A, MCTS1, CYP2E1, COL5A1, FBXW5, FOXJ2, HPGD, HSD17B7, GNAQ, TRAPPC10, KCNA3, LTC4S, CYB5D1, ESR2, EGFR, HAND1, RASGRP2, HCN1, EXT1, GLYATL1, DNM3, FLOT2, SREBF2, RAB40C, GATA1, DMD, HIBCH, MAB21L3, FGFR2, LAT, HECTD3, CTPS1, RAD52, SHC1, FUCA1, GUCY1A2, TARS2, MRPS27, HCAR3, MRPL55, CRAT, DHRS3, FLNA, SERPINE1, CEPT1, HRAS, GABPB2, PTK2, LIG1, GSK3B, SFT2D2, FCGR3B, FOXL1, IL4I1, RABGAP1L, ITPR1, HLCS, HOXB9, PLA2G2F, FANCG, EGF, PYGM, DYNLL2, DDX51, IRAK4, TAL1, FBXO2, CMAS, GNAS, CYP7B1, ISY1, ESR1, FURIN, GRK5, RHOT2, H3-3A, GNG8, H4C4, GNB1, CLIP1, COX18, FGF16, ELF1, E2F1, NME7, GTF3A, SERPIND1, HIPK2, ESPL1, COMT, FZR1, CYP1B1, PKM, RAB2A, IL7R, ERAP1, JUN, PNP, IFT140, DNAL4, GPC3, FGFRL1, TEF, ALDH3B2, CYP1A1, PRKAA2, INPP5D, IRS1, SUFU
Column: CPT-118-1463-s002.xlsx-Table_S3-Unnamed_33

Genes (142): ESRRA, ERBB3, RASAL2, EEF2, DYNC1I2, ENTPD2, MRPL57, ENC1, CCND1, GSN, EGR4, RHOA, DENND5A, SHC1, IRS2, GSTP1, HCN3, PAPSS2, EN1, ERBB2, HMGCR, FCGR2A, RBM8A, DRD5, LSM6, E2F1, H4C5, KCNAB1, INPP4B, LEF1, GPIHBP1, LIPT1, FBXW4, VDR, IVNS1ABP, ESR1, DYNC1H1, ELK1, FADD, MPL, CSGALNACT2, FXYD1, VCAN, RPH3AL, MBNL1, SERPINE1, ALDH6A1, CD3E, GFI1, SLC12A5, COX4I1, GABPB2, SNCA, FOXO4, CYP2E1, H2AC8, SOD2, DNAJC7, DHCR24, DGKA, ESR2, FOLR2, COL8A2, FGR, INS, GADD45A, RHOU, GRM4, MLLT3, TBC1D8, GNGT1, GUCY2D, PNP, IRAK1, E2F3, H2BC26, GAB1, GNB1, SREBF1, COL5A3, TCF12, IL1B, CREB1, SGIP1, HSPG2, IL4R, GNAO1, EDN1, H3-3A, GTF3A, HTT, FBXW7, DVL1, FGF3, FOXO1, EXTL1, GNAS, HDAC4, PTPN14, DHRS4, DYNLT2B, RAB27B, POU2F1, DHPS, MYO18A, NUDT14, EPOR, CYP1B1, HSD17B7, HNF4A, GMPR, H3C4, IFT43, HCAR2, COL16A1, GNG4, FANCL, HPGD, ITPKB, MGST3, GNG10, FOXA1, EGF, TRAPPC2, CRADD, CYP2C9, GHR, DNM3, PRKAB1, ERN1, JUN, IFT122, IRF1, COQ3, H2AC19, L2HGDH, CERS2, HCN2, MRPS28, RAB42, FGF8, RHOBTB1
Column: CPT-118-1463-s002.xlsx-Table_S3-Unnamed_34

Genes (139): ALPL, COL6A1, NCKAP1, FHL2, GNAZ, PKM, DYNC1I2, H3-3A, SYT11, MRPS31, CP, FXYD7, PTPN18, E2F4, PDGFC, KBTBD13, DLD, EGFR, PTK2, PRKAB2, IFT140, COL18A1, RHOBTB2, DVL1, DHODH, IRF7, F10, IFT46, FOXF2, GNB5, TRAPPC5, LEFTY1, STX1A, GPC1, FCGR2A, FBXW5, SLC27A3, F5, ERBB4, ELMOD1, CHAT, SPAST, MNAT1, KCNAB2, FOXO4, ZNF3, EGF, DGKB, GTF2H1, DHRS3, PYCR2, EMD, INHBA, GATA1, TMED10, GPD2, EPAS1, E4F1, FCGR1A, FGF8, JMJD7-PLA2G4B, H2AC6, FANCM, CD3G, DRD1, GRM8, PFKP, VEGFA, IL6, ESR2, CTH, H4C2, THBS3, ITGB4, DGKA, IRAK4, MPDU1, SMAD1, IL1B, SREBF2, RAB44, RAB2B, GRB2, CD3D, DPF3, HSD17B1, ETS2, COLGALT1, IRF1, FOXA2, HNF1A, COX4I1, S100A8, SLC28A3, SHC1, HCN1, MRPS10, RFC5, JAK2, ARHGAP45, CREBBP, LHB, EXTL3, DLG2, FGF3, CYP26A1, GNG4, LDHAL6B, TCF3, GNG12, HLF, FOXJ1, EREG, KCNH5, ETNK2, LIG1, JUN, ENTPD5, ENPP2, GSK3B, RRAS, FOXO3, FBXW8, MEF2D, ESRRA, IL4I1, HIRA, H2BC1, IGF1, GUK1, CTNNB1, MAPK11, NCBP1, LEP, HCN4, DNAJC6, GNB1, HNF4A, FOXJ2
Column: CPT-118-1463-s002.xlsx-Table_S3-Unnamed_35

Genes (142): SLC6A14, KLHL13, EGF, GPX4, SYT11, KCNC4, TRAPPC9, NME1-NME2, RAC1, H2BC15, FOXO4, VWA1, ESRRA, H2AC18, H2BC26, ESR2, DNM2, FGF9, FOXF2, CDC34, JUN, CD3G, KIF17, PTPN2, GATA1, DHPS, TP53, FCGR2A, GTF3A, CSNK1D, HOXA4, F5, HAND1, LHX3, JAK3, GHSR, INS, EZH2, RAB4B, ITGB4, SPTB, ETS2, H3C10, MRPS17, IFT54, PTK2, PRDM2, DRD2, GABPA, PSAP, NABP2, ELMOD1, UBAP2L, GTF2H5, ALPP, GATA3, KDSR, H2AC6, AFG2A, COL6A3, HCN2, SLC48A1, METTL2A, GNGT1, DLG3, DLD, GFI1, IFT57, FADD, EPHX1, FBXO45, LAT, KAT2B, STAG2, CYP26B1, COL1A1, MTRF1L, CPS1, COX5B, RHOC, CTR9, INHBA, TAF8, MTAP, PIGR, TRMT44, HSD17B12, DPAGT1, EIF2S2, E2F1, SNIP1, DVL1, NME1, HOXB9, IL1A, CYP2D6, IRF7, KLHDC9, KCNN3, H2AC21, ENSA, FBXW9, LIN54, FBXO5, PLA2G12A, DYNC2H1, HAUS2, PYGB, HNF4A, RAB30, FXYD1, FKBP1B, FLNA, FOXJ2, FUCA1, EPHA1, GALNS, FGFR2, GPC2, EGR2, UBB, HSD17B7, NECAP2, F8, GNB1, IRF8, EPS15L1, PIGM, HSF2, LEFTY1, CPNE6, ESR1, THBS1, EPOR, DGKD, CHPT1, HIF1A, HMGA1, GNG13, HOXA9, NCAM1, DGKG
Column: CPT-118-1463-s002.xlsx-Table_S3-Unnamed_36

Genes (131): ESRRA, CSNK1E, COX6B1, IRS1, HSF1, PAPOLA, FOXF2, RAB32, GNAQ, NME4, AMPD1, LMOD3, CLDN4, GATA1, STK40, COL6A6, JAG2, GNA11, RBM48, CYP3A4, UTP23, F11R, HNRNPA0, FASN, KAT5, EGR1, CD40LG, IRF1, FOXO4, COL1A2, ERBB2, VAMP4, KIF13A, HSD17B7, DNM3, KLHL20, FGFR4, FASLG, H4C8, HOXB9, SLC6A17, CPT2, XPR1, TPM2, EGR2, FOXI1, GPS1, FGF16, KLF5, KRTCAP2, OAZ1, PIGV, DRD5, LEF1, CYP2C9, PWP2, HNF1A, ZBTB37, EDN1, RHOF, FOXO3, ESR2, HAND1, CDC37, FCGR1A, KAT2B, GNB4, PKM, KDELR3, DGKQ, HCN4, EXT1, VGLL4, FGFR3, EGF, IGF1, STS, HADH, F2RL1, FCGR2A, NELFB, USO1, PTK2, XRCC3, H3C12, FZD1, NCDN, GRAP2, KLHDC7A, GABPB2, CUX1, SLC7A5, PLA2G2F, SYT11, TTC21B, EIF3A, INS, F8, HMGA1, HAUS3, FOXQ1, DLGAP3, H2BC26, PTPRE, METTL2B, MRPS18A, DTNBP1, LMO2, LIPC, ETS2, DGKE, RAB7A, KCND3, FBXW9, EPHX1, IL1A, ME1, GPC4, TIMP1, CREBBP, INTS13, E4F1, EPOR, SOWAHC, DHRS3, GNG2, PYGL, GNAS, NME1-NME2, FXYD2, JUN
Column: CPT-118-1463-s002.xlsx-Table_S3-Unnamed_37

Genes (132): CDK2, HLF, TRIP13, RAB33A, FGF13, COX6C, EGR1, FAAH, H2BC12, LHB, ELOA2, FOXJ2, FGF2, PYGM, XPR1, IFT140, GOSR1, FOXF2, GABPA, KCNH5, ELK1, HNRNPA2B1, ISCU, DPM2, HNF4A, HSPB1, PAPSS2, PLA2G4A, PIGX, CRAT, EPN2, IRF2, CTNNB1, FCGR2A, ERG, GNG4, H2AC21, FZD10, DGKG, CMAS, PYGB, KIF13A, KIF15, HMX1, MRPS2, FOXO4, GRB2, KLHL21, MYO18A, DGKZ, VCL, FZR1, STX1A, GSN, MCM2, TSPAN31, ETS2, IL1B, FXYD7, GATA1, JUN, ESRRA, PHAX, ESR1, ANPEP, FGF22, EDN1, NME4, GNB5, GNG11, COL21A1, DLD, SMG5, F2RL1, EFNB1, FHL2, ME3, HNF1A, FOXA1, GAK, H4C1, GPC5, IL6R, EXT2, CYP2D6, INS, HSD17B7, NMNAT2, HAUS4, GSTP1, GABPB2, LEFTY2, LEF1, SLC44A4, VANGL1, DLGAP4, H2BC5, CRTAP, LYVE1, LEP, GSK3B, DVL1, FGF12, OGDH, ECHS1, FXYD6, POLR2D, DUSP10, EIF3C, KAT2B, PTK2, COL8A1, RHOG, RAB8A, MAP1B, LRMDA, CXCL8, HDAC2, HSF1, FTH1, IFT70A, GNA14, HOXA9, KCMF1, PNP, RASGRP2, FGFR4, LMNA, F2R, GAPDH, UPP1, PKM
Column: CPT-118-1463-s002.xlsx-Table_S3-Unnamed_38

Genes (129): GOSR2, HSD17B7, KIFC3, RAB36, MECR, LEPR, HJV, H2AC6, FOXO1, KCNJ10, COX7A1, HDAC2, GAPDHS, GNAS, CMPK2, HNF4A, FGF13, DGKH, NCKAP1, CRTAP, HAUS8, CDKN1A, FGF12, PFKP, FUCA1, PYGM, F2RL3, OTUD6A, GNG10, GJA5, FZD2, HIF3A, FNBP1L, MCM6, F8, ESR1, LHX3, KCND1, CYP2E1, ESR2, HPGD, GNGT1, EXTL1, FYN, WDR55, H2BC13, IGF1, IL3, POLR2E, SHC1, COL23A1, KLHL13, JUN, HOXA9, H4C2, CRTC2, RBX1, IDH2, HSD17B1, IRF1, GNG8, ETV7, GSTP1, E2F1, RAB8B, MRPL24, COL18A1, DKK1, CYBRD1, MCHR1, DVL2, XPR1, SLC27A3, PLOD2, NME6, GDF9, EGF, ESRRA, PAFAH2, MRPS25, HNRNPH1, EPOR, VAMP4, ITGAV, DMTN, FOXJ1, PPIH, FGFR1, GABPB2, PRDX6, ECHS1, INPP5D, UBB, APP, FGR, KIF17, LEF1, DDX21, MAD2L1, SMIM14, LEP, FTL, ELOB, GTF2A1, FXYD7, FXYD2, NUP210, LIX1L, FGF3, PDGFB, PTK2, EIF3G, IRF8, GOSR1, TBC1D14, CSF1, EFHD2, FGF2, SRC, RHOH, MYL6, KMT2D, H2BC26, GNA15, GATA1, LYSMD1, E4F1, H2BC15, GFI1
Column: CPT-118-1463-s002.xlsx-Table_S3-Unnamed_39

Genes (126): HLX, ESPL1, DOLPP1, WASF1, CPT1A, ECSIT, FADD, PDE4D, FURIN, DOK4, NUP133, POLR2G, HNF1A, ENG, KCNJ11, H3C10, DGKK, NAGS, GLUL, LZTFL1, NCDN, DVL3, ECHS1, RAB9B, NUP43, ATP5MC2, ILK, H2BC13, H2BC15, F2RL3, GNAZ, LEFTY1, GNB1, LRP6, KCNA7, PYGB, PDE11A, METTL2B, ENPP2, POU2F1, GPBAR1, GMPR, GOSR2, EIF4E, NME7, RHOJ, MAD2L2, RAB37, DST, EIF3I, SLC9A1, PDHX, EXTL3, IL10, CSF2RB, GATA1, PIAS3, EGF, KIF23, JUN, GATA3, ASAH1, COX7A2L, FGA, FZD5, PDGFB, CYP2E1, FGF13, HSD17B1, HEXIM1, UMODL1, PCGF2, DHX37, GBA1, INS, GNG11, IGF2, FKBP1A, LIPC, LRMDA, LEF1, RCL1, HSD17B7, PHKB, TUBB8, CDKN2C, LMNA, PTK2, KGD4, CSF1, GRIK1, DAGLA, GOLT1A, WIPF1, KLHL25, LMO2, HNRNPH2, IGF1, ITGB5, H2BC26, PSAT1, ESRRA, FCGR2A, FCGR1A, GNAI2, FGF18, HENMT1, MAP3K7, FOXJ2, FOXO4, TBX19, FGFR1, KLF5, IRF7, COL25A1, RBM8A, GABPA, GNGT2, FLT4, TPST2, CTBP1, FGF8, SERPINE1, SLC35D1, F3, GTF3A
Column: CPT-118-1463-s002.xlsx-Table_S3-Unnamed_40

Genes (119): RPS14, ESR1, KAT2B, FYN, GCNT2, GPR37L1, IL1B, RAB38, RAB3IP, FZD7, IQGAP1, ZFP64, GNAI1, NUP93, FLNA, CRLS1, DOK6, RAB3A, GSK3B, HSD17B7, LMF2, FGFR2, PIP5K1A, HOXA9, FGF2, FGF19, HSF2, LPAR1, FCGR2A, FADD, H3C2, ATP5MC3, HNRNPM, LIN54, CTSA, PYGL, EIF3K, DNMT1, EGFR, CLTC, GNG12, SRRT, DPAGT1, ENTPD4, LLGL1, FOXF2, SULT2B1, H3C12, H4C1, PLK1, GABPB2, JUN, FGF9, PIK3CB, EDEM3, LMO4, DCXR, MRPS5, ENPP1, FOXO4, RBMX, DBH, PYGO2, GNG8, RHOQ, H3-3A, MRPL24, GRB2, H4C5, HRAS, SLC9A1, GLMN, EPOR, KCNAB2, GNG4, H2AC6, PROSER2, H2BC12, COX7B, MIF4GD, IL10, PDE1A, GABPA, PFKP, COL27A1, H3C4, EGF, LIPC, INS, WASF3, FKBP1B, ATF3, FASLG, ESR2, KIF26A, RHOT2, PDGFA, GNB2, PHKG1, FZD8, WDR19, KCNK1, NODAL, PLOD2, GSTA1, PPP2R5A, GAK, HNF4A, CYCS, LTBP1, GNAI3, DGKZ, FAT3, PAPSS2, CTNNB1, THBS3, SLC31A1, GPBAR1, KLHL5
Column: CPT-118-1463-s002.xlsx-Table_S3-Unnamed_41

Genes (125): RAB39B, KCND1, ELF2, FGFR1, H4C8, ID2, LMO2, H2BC13, RIMKLA, HEXB, PEX5L, MPZL1, CLU, ATP5PD, PSAT1, H3C4, COL2A1, GSK3B, POGK, RGS11, RAC1, GNG4, H4C1, HERC2, FOXF2, HAP1, DNMT3A, RRM2, FOXJ1, PRKCZ, GATA1, HIP1R, GNGT1, FOSL1, DYNC2I2, FTCD, MAP1LC3A, FOXJ2, GNAI2, TLN1, FXYD2, GABPB2, COX8A, GSTP1, ESRRA, RAB3IP, SUPT5H, FLNA, LPL, RBX1, TAF10, GNG2, TMEM63A, ENTPD5, RHOT2, IGF1, GNAQ, EREG, PDE1B, ENTPD8, GAB1, PFKL, CTPS2, NPPA, KIF2A, KCNN3, HRAS, HNRNPU, HS3ST1, IL1RN, GNG12, GLUL, PNP, ZBTB7B, ITPKB, EXT1, INS, HDAC4, CYB561D1, FGF2, KCNK2, NEDD8, EHBP1, EIF3L, DDI2, CYP1A2, IL12RB1, LMX1A, LLGL1, KLRB1, RPS9, IKBKB, FKBP2, KAT2B, NCOA1, NIT1, FGF20, SRC, NME7, H2AC8, GPR84, PKM, GNPTAB, DBP, IRF7, ENTPD3, FZD8, RHOU, DHCR24, GALNT2, CTSK, H3C3, FOXP1, DVL1, FGF16, H3C7, PFKP, ATP1A1, SART1, ESR1, RABGAP1L, MPPE1, FLOT1, UPP1, KCNJ10
Column: CPT-118-1463-s002.xlsx-Table_S3-Unnamed_42

Genes (122): RPS27A, FLOT1, HERC4, GNB1, LYSMD1, EFNA1, GRIK1, ENTPD4, CYP2E1, EPHX1, IL1A, KL, IKBKE, H2BC15, H4C2, H4C16, FLOT2, HNRNPUL1, CYP2A6, FOXM1, NCSTN, MAP3K11, ESRRA, MMP11, NPHS2, CPT1A, NR3C1, CYP1A1, KCNK3, H3C4, GADD45A, FGF19, GNG3, GAMT, PLEKHA5, TP73, INS, KMT2D, LEF1, HBEGF, GNG4, PDGFA, KAT5, DCC, IRX2, FZD9, PIGB, KCNH2, EXT2, PTPN11, NMNAT2, XPR1, RHOU, PDE2A, H2BC26, UBAP2L, DVL1, ELMO3, CTSV, RGS3, ATP1B1, IGF2, HAUS7, MSTO1, FN1, NME4, TAF10, INTS1, HAGH, FUT1, B3GLCT, KIF3A, UBB, COL4A1, SPHK1, DHCR7, EIF4E, WDR35, RIMKLB, FLNA, KLF5, FLG, RAB3A, MITF, IGBP1, POU2F1, SLC25A10, CNOT12, PYCR2, GLUL, NEURL2, POU3F3, H4C12, FAH, GMDS, KCNJ5, EPB41, CREB1, HSD17B7, GNG8, SF3A3, RGS6, DNMT3B, PFKP, GSTP1, RASAL2, MGAT4B, GLE1, HS3ST4, H2AC21, PLA2G12A, FGF3, FOXJ1, GPSM1, TUBB4B, FOXO4, GIT2, GNA15, ICOS, ILK, FOXRED2, H3C10
Column: CPT-118-1463-s002.xlsx-Table_S3-Unnamed_43

Genes (118): DEDD, SMO, KCNK10, EPHX1, ICOSLG, EXTL3, LEF1, RAB3C, H4C9, PRDX6, FOXO4, FOXA1, VAMP4, H2AC18, TNPO1, MITF, HEXB, IRF7, KIF3B, IL1A, GNAI2, MAB21L3, LYSMD1, CYP2E1, KCNJ10, CRTAM, GRB2, SHC1, GNG4, HSPG2, HIP1R, PCIF1, CYP2D6, MMP14, HNF4A, PYGB, PTK2, FLNB, PFKP, FOXO3, INTS8, F2R, ITGA5, ELK1, LEP, NCSTN, S100A8, KCNJ9, IRF1, H2BC26, HLF, PPP2R3A, PLA2G2F, PDE3A, H2BC15, SMAD1, HSPA8, GPC1, INHBA, TM7SF2, FAR1, HELZ2, EXTL1, PIGM, FNBP1L, GNGT1, CXCL1, FXYD1, GATA1, H3C12, FOXO1, GABPB2, DYNLL1, DHODH, GMPPA, MYL6, PRR11, KCNN3, FGF2, ENTPD5, BCKDHB, EGFR, JUN, KLHL20, SF3B4, H3C4, IL24, GRIN2D, NPHS2, SLC26A2, SDHA, FGF3, FLOT2, FGFR4, PYCR3, IKBKB, FUT5, PABPC3, TAF7L, NT5C3A, GNAL, EPB41L1, PDGFB, GAS6, GRK1, RHOV, GNB2, INPP5K, CPT1B, UBB, COL4A2, RBX1, H3C7, SHROOM1, GNB1, GAPDH, DHCR24, FYN
Column: CPT-118-1463-s002.xlsx-Table_S3-Unnamed_44

Genes (108): LEPR, ISG15, RBP1, MYLK, SOS1, H3C4, GMPPB, POLR2E, PIGR, IRF3, H4C1, PYCR2, RASAL2, FGF8, EPHX1, KIF3C, IKBKE, FOXO4, EXTL3, IL4R, VGLL3, SLC7A5, GRIK1, H4C12, H2AC19, LZTS2, GOSR2, GNG10, CAT, GDF10, DDOST, GATA1, CPT2, CXCL10, RAB40B, GNG4, FZD3, UTP18, LEF1, ETS1, ESRRA, DPAGT1, MMP15, SDC4, GNAO1, DHRS3, HLA-DQB1, PLXNA2, NPHS2, CXCL8, PYGL, ITGAE, DHH, NCDN, SMO, GNB1, DYNLL2, FCGR1A, GSTP1, KDM5B, H3C10, JUN, FUT7, CYP2E1, PDE4DIP, STAT3, FXYD1, COL4A3, INS, RBM43, H4C16, FLOT1, GNB2, UBE2D1, FOXD1, PIGV, SPHK1, IGF1R, SMAD2, FKBP1A, HSD17B7, OSBPL2, SLC5A1, TAF8, FASN, FXYD2, GFI1, MOB2, GRK4, HSP90AA1, HSPG2, ESR1, GNG5, HOXA5, IRS1, PGM2L1, HMGA1, FYN, KCNK2, HCN1, HLA-C, SKP1, PDE4C, MFN2, NCK2, PRDM2, SMNDC1, PLA2G4A
Column: CPT-118-1463-s002.xlsx-Table_S3-Unnamed_45

Genes (113): GNG7, CXCL2, PIGX, HSD17B7, TBPL1, UTP3, FCGR2A, MAP4K2, PKM, H3C11, GNG12, INS, KIF3B, KCNJ10, GATA1, GNB2, FXYD4, FAR1, SSH3, GDF5, FOXF2, HLF, COL4A4, GDF9, POLR2H, SLC27A2, H3C10, HNF4A, FKBP1B, VPS13D, NMNAT2, ESR2, FUT9, ITGB1, DNM3, GTF3A, IGF1, ESR1, E2F1, PIGV, SAMM50, NEDD9, FRS3, MMP17, PDE4D, CRAT, GADD45G, DEK, JAK2, RBP5, NOG, H2AC18, IL10, SOCS2, JUN, H4C2, SMAD3, FOXA2, PYCR2, KLHL13, H2AC21, GRIK3, OPA3, GRK5, TMLHE, LHX3, KCNK2, STAT5A, RAB4A, IRF8, SPHK1, DPM2, CCNB1, PRDX6, HLA-E, LEF1, OBSL1, UBE2D2, FZR1, PCGF2, LEP, SRC, MAPK3, ETS2, GNAZ, HSF1, SLCO1A2, HCN2, PYGB, DIO2, CYP1B1, PIWIL1, GUK1, HSPA2, FGFR1, KIFAP3, FAU, MAD2L2, RBPJ, FXYD2, FGF2, ILK, FYN, KCNN2, IDS, RASAL2, IL1B, IKBKG, HNF1A, GGCX, SNRNP200, SSTR3, CYP3A4
Column: CPT-118-1463-s002.xlsx-Table_S3-Unnamed_46

Genes (112): ENPP1, GADD45A, LMO2, TYK2, PPIL6, H2AJ, DHRS3, GLTP, SERBP1, TGFB2, SMAD6, INS, PKM, GATA1, TCP1, EXOC7, LHB, TCIRG1, FBXW9, MAP1A, UBE2D3, LEPR, GALC, WDR75, GNG8, FNBP1L, CXCL3, ESR2, FABP6, COL5A1, IL3RA, H4C4, HSF2, GRK7, MDM4, CYP4A11, DOK1, PIK3R3, GNG13, PTCH1, GFI1, QDPR, ZNF549, HSPA9, CROT, GRIK4, KCNQ1, GNG12, E2F4, RAB6B, IL7R, HNF4A, MAPRE1, FOXO4, FGF3, HSD17B1, GATA2, STK32C, NR2F2, FOXI1, HOXC4, H2AC19, FYN, TTLL7, IRS1, SLC27A4, PYGO2, ITGB4, HK1, KLHL22, PML, PDE4DIP, FXYD2, FASN, KDELR1, EBNA1BP2, PDE6B, JUN, ILK, FXYD3, GNAI1, S100A8, RABGAP1L, ORMDL3, FGFR2, FLNA, GPIHBP1, IRF7, PNP, H4C1, NGF, DIO3, CDK1, HCN3, SLC27A2, GSK3B, MAPK6, SPSB1, HSD17B7, IDUA, GDF7, SNRPN, OTUD7B, H3C12, LAT, PDGFA, KCNN3, HAUS3, STIM1, IKBKG, SHC1, GNG4
Column: CPT-118-1463-s002.xlsx-Table_S3-Unnamed_47

Genes (105): TNFRSF8, KAT2B, GMPR, IL4R, NODAL, FCGR2A, SCARB1, EDN1, RAB1B, DOK2, FUT1, RAB8A, GPLD1, GNAI2, F2RL1, FPGS, COL6A1, PACSIN3, INTS1, IDH2, PRPF31, HNF1A, HPGD, HK3, GNB1, CRX, GNG2, ENPP2, GNGT1, OTUD7B, GRIA4, SERPINE1, IGSF9, SCHIP1, DVL1, PDE7B, IL10, JUN, GRIN2A, GNG4, POU2F1, KCNQ2, UPP1, IGFBP3, GSN, ITGA2B, GFAP, KLHL25, KLF12, HAUS4, UBE2E1, H2AZ1, TTC8, E4F1, H4C5, PLD5, GATA3, INS, TLN1, SS18, TUBA8, RFX5, FLNA, GSTO1, FOXJ1, ITGA10, LMOD1, PDGFB, H4C12, GAPDH, CXCL8, SYT11, SPSB4, RBP1, HSPA5, KDELR2, GAB1, MAEL, HSD17B7, GALNT4, GNAQ, UBB, FLOT2, MYL9, IDS, NR5A1, LEF1, LHB, EXTL3, SMAD9, H4C1, RNF115, FXYD4, KDM3A, DLD, FGFR4, IRAK1, GRB2, MBNL1, GADD45G, OS9, FGF8, FOXO4, CEBPB, MPZL1
Column: CPT-118-1463-s002.xlsx-Table_S3-Unnamed_48

Genes (108): CYC1, INPP5D, PHACTR4, PUM1, PTBP1, ITGA2B, EED, EDNRB, COL6A2, GNB2, PDE4DIP, CENPL, GATAD2A, GNAZ, KLHL5, UBE2J2, LMO2, IGF1, GNAQ, PRKACA, GPBAR1, GBA1, FOXA1, EDEM3, ITSN2, NINL, PDE10A, U2AF2, SLC19A2, NOTCH1, DNM3, H2AC18, GNGT2, KDELR3, UPP2, FZD3, JUN, UBB, TBX19, GNB1, HSPA5, H4C2, CYP27A1, GATA1, HSPA9, MAK, GPC1, HCK, PCDH17, DOK4, PRDX6, HLF, FOXJ1, ELAPOR1, RAB9B, GCLM, INS, FOXJ2, PROX1, TUBA1B, IDUA, SLC35D1, SDC2, IRF7, IGSF9, GRIK1, HSD17B7, EIF1AX, PARP1, IL1B, ENTPD1, MEIS1, LHX3, TUBB6, RIN2, TPR, ILK, SHISA4, VCL, STAT3, FTCD, HOXA9, RAB4A, SNCA, HAUS6, LAMTOR2, INTS12, WNT1, GSTA1, RBX1, IL5RA, PPP1R3F, GNAS, FOXA2, NOS3, FUT2, H3-3A, FLNA, GAPDH, GAPDHS, RBP2, PIAS3, GRIN2C, LEF1, HTR3E, KAT2B, GNG4, F8
Column: CPT-118-1463-s002.xlsx-Table_S3-Unnamed_49

Genes (102): LTB, FOXF2, FZD4, NAPA, CEPT1, LAMTOR5, WNT16, HFE, HDAC8, ECHS1, RASAL2, TGFB2, H2AC19, HSPA12A, PTGS2, GNG12, INTS3, DOK6, GNG8, IL7, TUBA1C, GATA1, TFF1, FOXJ3, PGRMC2, IL1B, UBE2F, EGR2, HAUS7, SPTA1, GNAS, IRAK2, UBE2M, TSHZ2, MOB2, PPP1R15A, PRDX6, CYP4A11, EIF2S3, HSPG2, HSBP1, NPAS2, GRIN2D, RPA1, PDE11A, FUCA1, METTL25B, ITGA3, EGF, POU2F1, FUT3, KAT5, LHX3, UPF3B, SLC6A17, PDGFB, KIF26A, JUN, GBGT1, HIF1A, HTR1D, UTP23, IGF2, FOXO4, MLLT11, GFI1, GALE, RAC1, ENTPD3, IL24, FLVCR1, ODF2, KRT17, SNCA, COL6A3, PRKACB, CYP2E1, RPL39, RAP1A, NADK, FABP3, LMNA, GRB2, HSF1, GNB2, H4C4, GNS, GRIK2, SHC1, SLC27A2, JUP, GPR37L1, NPHS2, GNPDA2, VDR, FOXA2, INS, LMO7, IL10, LRP5, GDF9, IRS1
Column: CPT-118-1463-s002.xlsx-Table_S3-Unnamed_50

Paper: PMC12254003 (part 2 of 5)
